Paper: PMC7593158
Gene lists read by software from the paper's tables and supplementary files (Rummagene). Names were converted to human gene symbols, whatever the organism studied; row order is not kept.

Column: ECE3-10-11251-s001.csv--Symbol
Caption: list of differentially expressed genes, annotations, annotation identities, and e‐values is available in Appendix **S1**  Appendix S1  Click here for additional data file
Genes (189): BCKDHA SLC35A2 SLC22A1 SLC46A1 MUC19 CAMK2B IFI30 PLIN2 SLC26A11 PRDX5 GLDC FASN P4HB BBS7 DVL1 GRHPR CS ANPEP TM9SF3 TMPRSS15 THOC2 TIMM22 TGFBI TUBB CES1 UFC1 SUGCT ABCG4 SLC22A3 ASZ1 TRAM1 HTT ADAMTS16 MYOC CES2 DPP4 VAMP7 SV2A TKFC SLC17A5 GRB2 RPS6KA5 CTSL EIF5A DPYD TUT1 APOD TSPAN15 AASS MAN2B1 MTHFS KLKB1 HTR2A CD200 ACSF3 LRP4 HPGD CD63 ABCC4 HCRTR2 RIMBP2 BCL11A RPGR COX6C PRKG1 PNLIPRP2 UPB1 MSMB ACADM HACL1 CCT2 CYP8B1 SLC3A1 ALDH7A1 ROS1 COX6A1 TECPR2 NPC2 LIPF LCT MIF ACTR3 SARDH DHCR24 CREBRF CASP7 PEBP1 PREX2 MTHFD1 CPVL OPN5 FGFR3 TBC1D1 FDPS HM13 ACHE DNAJC3 TBCEL PDIA6 PGLYRP1 TPM1 SLIT3 HBS1L GSN SLC16A3 SYNCRIP SPPL3 PNLIPRP1 RLBP1 ADAMTS9 PXMP2 AGXT LRFN5 HYKK ITGA4 MMS19 EFEMP2 SPG11 CEL PSMC3 DBNL SERPINC1 CBR3 LYZ SERPINE1 SLC25A16 PNLIP CPN2 UXS1 AUH TLR9 HDAC3 SORT1 ECHS1 IGFALS SLC7A9 SLC23A2 HPGDS MED21 AKR1A1 RTN1 MRPL49 ABCD2 CTSB AKR1C1 SYT11 RIMS2 SLC46A3 MAPT ALDH18A1 CLEC12B SLC7A6 FUCA1 CHD4 GNMT BCAP31 SLC16A5 ATRX BCKDHB SLC35B4 CHRM3 ACADS MIOX SCRIB SLC26A5 XDH PXDN HEATR1 SETMAR TMLHE XBP1 LLGL1 NPY2R SHPK HMGCR GCDH DBT SMAD1 GPD1 ADCY5 EXOSC8 CRYL1 KLK15 AGMO ARL1 CIB1 SDR16C5 CPEB1 SCARB1
